Source: Rummagene, which extracts columns of genes from supplementary tables. Genes are given as human symbols even where the study used another organism, and not in the table's order.

Genes (91): PARP9 LDLR CDKN1A STAT1 VTN PDK1 MAOA CFLAR NDUFV3 LOX MMP2 NDUFB2 TNFRSF14 NDUFA9 COL1A1 NDUFC1 NDUFB8 FBLN2 APOE HIF1A NDUFA6 ENG NDUFS6 ITGB5 SLC25A4 COL5A1 CDKN1C SLC20A2 CD68 HK1 NDUFB9 MTHFD2 EDN3 COX6C APOL6 TOR1B DNAJC1 FBXO6 MTHFD1 COX5A CAV1 NFKB2 TOR1AIP1 MTTP BNIP3 SCARB2 COX11 MGAT2 SCARB1 HAX1 TOR1A CCT7 TOR1AIP2 TNF FBLN1 VLDLR COX6A1 UQCRH A2M HK2 KTN1 CLU MGST1 FGF5 PLAU NDUFS5 PEX6 LDHB LHPP PLAUR CYC1 TFAM EPHX1 SOD2 TFB1M TGFB1 IL6 PARP14 FBLN5 NDUFAB1 FBLN7 ITGAV NDUFS3 RAF1 EDN2 NDUFV1 TIMP3 LAMP1 COX6A2 EDN1 GAPDH
Column: Table5.DOCX-0-Mitochondrial_dysfunction
Caption: involvement of cellular dysfunction, we compared mitochondrial and neuronal dysfunction curated gene sets (Tables **S5**)  Click here for additional data file

Genes (55): PTGS2 BTG2 SS18L1 ARC EGR1 SRF GRM3 NEUROD2 DAP BRSK1 USF1 GRIA2 NGF USF2 MECP2 HDAC1 APOB LIMK1 RGS2 GABRA1 MEF2C FOSB BAD FOSL2 GRIA4 GRIA1 PDGFRL GRN HOMER2 PER1 MYH1 WNT1 CPB1 CREBBP GABARAP SIK1 PCDH8 ELK1 CREB3 NTF4 HOMER1 GRM5 BDNF CARF RHEB FOS PLK2 CREB1 MAPT NPTX2 CHMP2B GRIA3 A1CF SPARC CAMK2A
Column: Table6.DOCX-0-Neuronal_dysfunction
Caption: of cellular dysfunction, we compared mitochondrial and neuronal dysfunction curated gene sets (Tables S5, **S6**)  Click here for additional data file

Genes (19): CXCL1 CCL20 CXCL12 CXCL10 XCL1 CXCL13 MIF CX3CL1 CCL2 CCL24 CCL11 CCL8 CCL4 CCL1 CXCL2 CXCR2 CCL25 CCL3 CCL5
Column: Table4.DOCX-0-Chemokines
Caption: relative to the control (Figure 4), and also compared late vs. early (Tables S2, **S4**)  Click here for additional data file

Genes (26): DDX18 CASP4 DDX54 AIM2 CASP7 NLRC3 CASP1 CARD6 NLRC5 DDX10 DDX24 DDX49 DDX6 IL18 LRRC4B DDX39A LRRTM1 NOD1 LRRC4C IL1B NLRP1 LRRC58 SCAF11 NLRP3 NOD2 GSDMD
Column: Table8.DOCX-0-Pyroptosis
Caption: S5, S6 to cell death-related curated gene sets including apoptosis (Table S7), pyroptosis (Table **S8**)  Click here for additional data file

Genes (58): TNFRSF1B SEMA6D FOXN1 SEMA6C MAPK7 NOS3 FOXJ1 TNFRSF1A CD47 MAPK10 FOXL2 XBP1 CXCR4 CD200 NCAM2 CD22 SEMA3D FOXA2 HMGB1 MAPKAPK3 NCAM1 SEMA4C NOS2 FOXO3 NOS1 SEMA3F MAPK9 SEMA6B MAPK8IP1 MAPK8 MAPK14 SEMA6A MAPK12 MAPK1 SEMA4B SEMA5A SEMA4A MAPK3 MAPK13 SEMA3B MAPK11 SEMA5B USF1 SEMA4G SEMA7A FOXO4 FOXP3 SP1 SEMA3G SEMA4F TXN SEMA3E SEMA3C TXN2 SEMA4D ICAM5 FOXO1 SEMA3A
Column: Table3.DOCX-0-Receptors_and_Regulatory_Proteins
Caption: 8 cytokine genes and 14 chemokine genes were differentially regulated for CHIKV-L (Tables S1, **S3**)  Click here for additional data file

Genes (51): IL15RA BNIP3 MMP9 PMAIP1 BBC3 BMF BAD ANXA1 CYCS CASP9 TNFRSF1B CASP14 ABL1 CASP12 CASP6 SPATA2 MMP2 CASP8 CD36 GADD45A IL15 CASP3 CYLD NOL3 TRADD BNIP3L TP53 TNFRSF11B CALR MCL1 BAX APAF1 IGF1R BAK1 SYCP2 FADD AATF BID BFAR MMP3 TNF BCL2L2 TNFRSF1A CASP2 BIK BCL2L11 ATP6V1G2 AKT1 BCL2L1 BCL2 TRAF2
Column: Table7.DOCX-0-Apoptosis
Caption: gene sets (Tables S5, S6) to cell death-related curated gene sets including apoptosis (Table **S7**)  Click here for additional data file

Genes (11): C5 IL18 IL10 IL1B IL6 IL12B IL17A IL12A IFNG TNF C3
Column: Table2.DOCX-0-Cytokines
Caption: in the WNV-infected animals and seven in the CHIKV-infected animals (late vs. early; Table **S2**)  Click here for additional data file

Genes (35): UVRAG RUBCN NFKB1 APP RPS6KB1 CTSS SNCA GAA CYCS ATG14 BCL2 ATG12 MAP1LC3A CAPN1 ULK1 DRAM1 CTSB ATG13 ATG101 ATG3 TNF BNIP3 BAX IGF1 AMBRA1 BCL2L1 SQSTM1 FADD TP53 BECN1 ATOH7 ATG7 ATG16L1 IFNG AKT1
Column: Table9.DOCX-0-Autophagy
Caption: death-related curated gene sets including apoptosis (Table S7), pyroptosis (Table S8), and autophagy (Table **S9**)  Click here for additional data file

Paper: PMC5562671
